Source: Rummagene, which extracts columns of genes from supplementary tables. Genes are given as human symbols even where the study used another organism, and not in the table's order.

Genes (12): CBX6 CBX7 DNMT3B EZH1 EZH2 PCGF1 PCGF6 PHC1 PHC2 PHF1 RYBP SCMH1
Column: ol-13-04-2583.nxml--Unnamed_1
Caption: (EZH1, EZH2, PHF19, DNMT3A and DNMT3B) were significantly associated with patient survival (permutation, P<0.01; **Table II**)  Five PcG genesEZH1DNMT3BEZH2PHF19DNMT3A

Genes (5): DNMT3A DNMT3B EZH1 EZH2 PHF19
Column: ol-13-04-2583.nxml--Gene_ID
Caption: (EZH1, EZH2, PHF19, DNMT3A and DNMT3B) were significantly associated with patient survival (permutation, P<0.01; **Table II**)  Five PcG genesEZH1DNMT3BEZH2PHF19DNMT3A

Paper: PMC5403712
